Paper: PMC8059806 (part 29 of 52)
Gene lists read by software from the paper's tables and supplementary files (Rummagene). Names were converted to human gene symbols, whatever the organism studied; row order is not kept.

Column: pone.0249406.s001.xlsx-2328-5p-Unnamed_2
Genes (686): AAMP, AARD, AATF, ABCA3, ABHD12, ABHD17A, ABR, ABT1, ACAD9, ACBD4, ACKR5, ACSL1, ACTA1, ADAMTS6, ADCY7, ADGRL3, ADRB3, ADRM1, ADSS2, AFF1, AGER, AGPAT5, AGXT, AKAP10, ALDH1L1, ALDH4A1, ALG12, ALKBH6, ANGEL2, ANKIB1, ANKRD54, ANKS3, ANO1, ANO10, ANXA8, AP2S1, AP5Z1, AREL1, ARFIP1, ARHGAP10, ARHGAP27, ARHGDIA, ARHGEF11, ARHGEF16, ARHGEF7, ARID5A, ARL16, ARL2, ARL4D, ARMC7, ARPC5L, ASAH1, ASH1L, ATF3, ATF6B, ATG13, ATG4B, ATG7, ATN1, ATP2A3, ATP6V0A1, ATP6V1D, ATP6V1E1, ATP7B, ATP8B2, ATXN7L3, AVPR2, B3GNT3, B4GALNT4, B4GALT4, BAIAP2, BAIAP2L2, BCKDHA, BCL7B, BET1L, BLK, BNIP1, BRI3, BYSL, C3orf52, C5orf63, C8G, CACHD1, CALR, CAMK2N2, CAMKV, CAPN5, CASKIN2, CASQ2, CBS, CBX6, CCDC124, CCDC137, CCDC157, CCDC166, CCDC3, CCDC69, CCDC85B, CCDC88B, CCNB2, CCNL2, CD151, CDC40, CDC42BPB, CDC42EP2, CDCA7L, CDK11B, CDK2, CDK3, CDKL4, CDKN2B, CELF3, CFI, CHAF1B, CHMP2B, CHMP6, CHPF, CHST15, CIMIP2B, CLCN7, CLDN2, CLEC11A, CLIC3, CLSTN3, CMC1, CMTM4, CNKSR1, CNR2, COL6A3, COLGALT1, COLQ, COMMD5, COMMD7, COPS3, CPLX2, CRACR2A, CRCT1, CREBL2, CSDC2, CSE1L, CTSB, CYB561, CYTH4, D2HGDH, DAGLB, DAP, DBP, DCP1A, DCTD, DDB2, DDX23, DDX49, DGKD, DHCR7, DHX32, DNAH17, DNAJC16, DNAJC7, DNASE1L2, DNM2, DNMT3A, DOCK1, DOCK2, DOCK9, DOLPP1, DPF1, DPH1, DPYSL3, DPYSL4, DPYSL5, DSN1, DUSP1, DUSP10, DUSP26, DUSP3, DYNC1H1, DYNLT1, ECE1, EFEMP2, EFNA1, EFNA2, EFNA4, EGFL8, EHD1, EIF4A3, EIF4H, ELOF1, EMILIN2, ENSA, EP400, EPM2A, EPS8L1, ERG, ERLIN2, ESPN, ETV4, EVC, EVI5L, EXTL1, EXTL3, FAM117A, FAM20B, FAM89A, FAS, FBXL16, FBXL2, FBXO10, FBXO38, FEM1A, FGFBP1, FHL2, FLNB, FSCN1, FSHB, FXYD7, FZD1, GADD45G, GALNT16, GALNT6, GAPVD1, GATA2, GDF6, GET3, GFM2, GGA1, GGCX, GINS2, GINS4, GNG7, GNPDA1, GOLGA7B, GRB10, GRK5, GRPEL2, GRWD1, GTF2H4, GTF3C5, GUCY2D, H1-3, H1-4, HACE1, HAL, HAND1, HAPLN2, HDAC5, HEPACAM, HES2, HES5, HEYL, HIRA, HMGXB3, HOMER3, HOXA10, HOXA9, HOXB3, HOXD10, HRAS, HSD17B12, HTT, IER2, IFFO1, IFNAR1, IFT54, IGF2, IKBKB, IL11RA, IL12RB1, IL34, IMPDH1, INKA2, INPP5K, INSIG1, INTS1, INTS7, IP6K2, IRAG1, IRAK1, ISG20L2, ISOC2, ITPRIP, JAK1, JARID2, JUN, JUNB, KANK3, KCNB1, KCNIP2, KDELR1, KIAA0930, KLC2, KLF15, KLF7, KLHL21, KLHL29, KPNB1, KRT74, LAMB3, LAMP1, LANCL2, LARS2, LASP1, LAT, LAT2, LBH, LEMD2, LENG8, LEP, LGI4, LHFPL4, LIF, LIMK1, LIMK2, LIX1, LMBR1, LMO3, LPAR1, LPAR2, LRATD1, LRRC23, LRRK1, LTB4R, LTBP2, LY6D, LYPD3, MACROD2, MACROH2A1, MACROH2A2, MAD1L1, MAOB, MAPRE3, MARCHF8, MARCO, MARK2, MBOAT1, MBP, MCC, MED19, MED9, METTL17, MFAP4, MFGE8, MGRN1, MICALL1, MIGA2, MKRN1, MLX, MOB3B, MOBP, MOCS2, MOCS3, MPDU1, MPP7, MPZL1, MRO, MRPL10, MRPL36, MRPL38, MRPL41, MRPL57, MRPS7, MTF1, MTIF3, MTMR1, MTMR3, MUS81, MXD4, MYNN, MYO15B, MYO19, MYO1C, MYO1D, MYO9B, MYOZ3, NACC1, NAT9, NAV1, NCBP1, NCF2, NCK2, NDE1, NDST1, NDUFAF6, NDUFB5, NDUFS7, NECAB2, NECTIN4, NEDD9, NEIL1, NEK9, NEMP2, NENF, NEURL4, NFE2L1, NIT1, NMNAT2, NOL11, NR2F1, NRIP3, NUAK2, NUDT7, NUP188, OLFML1, ORAI2, ORMDL3, OSR1, OTULIN, P4HA2, PADI1, PAN3, PAQR3, PARP11, PCGF2, PCGF3, PCIF1, PCYT1B, PDE4C, PDRG1, PEX10, PEX14, PEX6, PFKL, PGM5, PGPEP1, PGS1, PHACTR1, PHC2, PHF19, PHF2, PHF5A, PHYHD1, PIAS4, PIGN, PIGR, PIK3IP1, PIK3R2, PITPNA, PITX3, PKIG, PKLR, PKNOX1, PLA2G2F, PLK3, PMPCA, PNPLA2, POFUT2, POLR3A, POLR3D, POLR3GL, POLR3H, PORCN, PPA1, PPARA, PPP1R12C, PPP2R5A, PPP2R5C, PRAME, PRDX1, PRKN, PRMT1, PRMT6, PRR15L, PSMD3, PSME3IP1, PTBP1, PTDSS1, PTH1R, PTK2, PTPN14, PTTG1IP, PUSL1, RAB11B, RAB15, RAB3A, RAB3GAP2, RAB6B, RAB7B, RAB8B, RABGGTA, RAD23A, RAMP3, RAP1B, RAPGEF2, RAX2, RCAN1, RCAN3, RCC2, RELCH, RETSAT, RFC1, RFLNA, RFNG, RFT1, RGS20, RIN3, RIPK4, RNASET2, RND2, RNF114, RNF157, RNF44, RPRM, RPRML, RRAD, RRBP1, RRP36, RSPH9, RTTN, RUNX1T1, SAMD14, SART1, SCN4B, SCRN1, SCUBE1, SDCBP2, SEC61A1, SELENON, SELENOO, SEMA4G, SEMA7A, SEPTIN8, SERAC1, SERPINB2, SGCB, SGK1, SGSM3, SH3RF3, SHC1, SHMT2, SIK2, SIRAL2, SIRPA, SIX5, SLA2, SLC12A5, SLC16A3, SLC25A12, SLC25A29, SLC2A6, SLC35B2, SLC38A10, SLC39A11, SLC39A13, SLC39A5, SLC43A2, SLC43A3, SLC45A1, SLC45A4, SLC48A1, SLC6A2, SLC7A6OS, SLC8B1, SMG6, SMG7, SMG9, SMPD4, SNAPC4, SNTA1, SNX20, SNX22, SP7, SPN, SPOCK2, SPRYD4, SRF, SS18, SS18L1, SSBP3, SSR1, ST3GAL1, ST6GAL2, STAC, STARD10, STARD7, STMN3, STMN4, SULT1C4, SULT4A1, SUMO3, SUV39H1, SWAP70, SYDE1, SYNDIG1L, SYT3, TANGO6, TBC1D14, TCEANC2, TCIRG1, TEAD3, TEKT3, TENT4A, TEX9, TFCP2, TGM2, TGM3, THEM6, THNSL2, THY1, TIMM10, TIMM8B, TIPE1, TIPIN, TK1, TLE3, TMEM109, TMEM120B, TMEM139, TMEM143, TMEM182, TMEM184A, TMEM184B, TMEM213, TMEM229B, TMEM250, TMEM54, TMEM63A, TMPO, TNFRSF25, TNK2, TNNT2, TOLLIP, TOMM40, TPM4, TPRG1L, TRAF1, TRAP1, TRAPPC12, TRARG1, TREM1, TRIB2, TRIM25, TRIM31, TRIM9, TRMT2A, TRRAP, TSEN2, TSPAN1, TSPOAP1, TTC19, TTLL12, TUBB4B, TUSC1, TXNRD3, TYRO3, UBE2D4, UBE2G2, UBE2L3, UBE2O, UBE3C, UFD1, UNC5B, UNC93B1, UNK, UPB1, USP22, USP40, USP46, USP7, VAMP1, VAPB, VPS18, VPS26B, VPS26C, VSTM1, VSTM2L, WDFY2, WNT11, WRNIP1, WWP2, WWTR1, XKR8, XRCC2, YIPF2, ZACN, ZC3H12A, ZFAND2A, ZFAND3, ZGPAT, ZNF205, ZNF286A, ZNF385A, ZNF391, ZNF408, ZNF821, ZSCAN2, ZSWIM7, ZXDC

Column: pone.0249406.s001.xlsx-2339-Unnamed_1
Genes (2281): AARD, ABAT, ABCA6, ABCA9, ABCB8, ABCC5, ABCC9, ABCD1, ABHD8, ABI2, ABITRAM, ABTB3, ACAD10, ACADM, ACE2, ACIN1, ACKR5, ACLY, ACO1, ACOT11, ACOT13, ACP2, ACP3, ACSF3, ACSS2, ACTL6A, ACTN1, ACTR1A, ACTR2, ACVRL1, ADAM19, ADAMTS2, ADCY6, ADCY7, ADCYAP1, ADD3, ADGRD1, ADGRG7, ADGRL2, ADGRL3, ADGRL4, ADH6, ADI1, ADIPOR2, ADORA1, ADPGK, ADSS2, AFF1, AFG1L, AGPAT1, AGPAT4, AGTRAP, AJUBA, AK3, AK5, AKAP10, AKAP4, AKIRIN2, AKR1B10, ALDH1A2, ALDH1L1, ALDH1L2, ALDH3B1, ALDH4A1, ALDH8A1, ALG10, ALG14, ALKBH2, ALPK1, AMIGO1, ANAPC15, ANGPT2, ANGPTL4, ANGPTL7, ANHX, ANK3, ANKFN1, ANKH, ANKIB1, ANKRD10, ANKRD26, ANKRD27, ANKRD28, ANKRD39, ANKRD46, ANKRD54, ANKRD61, ANKRD65, ANKS1A, ANKS3, ANKZF1, ANTXR1, ANTXR2, ANXA11, ANXA5, ANXA8, AP1G1, AP1M1, AP1S1, AP5M1, APBA2, APBB2, APLP1, APLP2, APOA4, APOLD1, AQP1, AQP4, ARFGAP3, ARFRP1, ARHGAP18, ARHGAP25, ARHGAP26, ARHGAP35, ARHGAP36, ARHGAP9, ARHGDIA, ARHGDIB, ARHGEF11, ARHGEF2, ARHGEF3, ARHGEF6, ARID5A, ARL6, ARL6IP5, ARLN, ARMC1, ARMC6, ARMC7, ARMCX3, ARPP21, ARRB2, ARRDC3, ARSB, ART1, ASB13, ASB16, ASB3, ASB5, ASB8, ASH1L, ATF1, ATG14, ATG9A, ATOH1, ATOH8, ATP1B4, ATP2C2, ATP5F1E, ATP6V0A1, ATP6V0A2, ATP6V0B, ATP6V0C, ATP6V0D1, ATP6V0D2, ATP6V0E1, ATP6V0E2, ATP6V1A, ATP6V1B1, ATP6V1B2, ATP6V1D, ATP8B3, ATPAF2, ATXN7L3, AUP1, AVEN, AVPR2, AZIN1, B3GNT2, B3GNT3, B4GALNT1, B4GALNT3, B4GALT1, B4GALT2, B4GALT7, B9D2, BAALC, BAG4, BAIAP2L2, BANF1, BARD1, BATF3, BBS9, BCAS4, BCKDHA, BCL2L1, BCL2L14, BDH1, BEST1, BET1, BET1L, BFAR, BHLHE40, BICD1, BIN1, BLVRA, BOLA1, BOLL, BPGM, BPIFB1, BRAF, BRWD1, BSDC1, BSG, BSPRY, BTBD19, BTG2, C17orf67, C1GALT1, C1QBP, C1QTNF3, C1QTNF6, C1R, C2, C2CD2L, C3AR1, C6orf89, CAB39, CABP2, CABYR, CACNA1S, CACNG1, CACYBP, CADM2, CALR3, CALU, CAMK2G, CAMK2N2, CAMLG, CAMSAP1, CAPN11, CAPN3, CAPNS1, CAPRIN1, CARD11, CASC3, CASKIN2, CASP9, CATSPERT, CAV3, CBX6, CBY1, CBY2, CCDC117, CCDC120, CCDC127, CCDC136, CCDC137, CCDC32, CCDC69, CCDC77, CCDC8, CCDC85C, CCDC88B, CCDC90B, CCDC93, CCKAR, CCL24, CCNE2, CCR4, CCR7, CCR9, CCS, CD14, CD177, CD27, CD300LB, CD300LG, CD302, CD3D, CD3E, CD46, CD47, CD58, CD69, CD72, CD82, CD86, CD8B, CD96, CDC42BPA, CDC42BPB, CDC42EP4, CDC42SE2, CDCA7, CDCA7L, CDCA8, CDK18, CDK2, CDK2AP1, CDK2AP2, CDKN1A, CDKN2AIP, CDKN2B, CDKN2D, CDR2, CDS2, CDV3, CEACAM1, CELA1, CEMIP2, CEND1, CENPA, CENPM, CENPO, CENPV, CEPT1, CERS3, CES2, CETN2, CGA, CGN, CGREF1, CHAC1, CHD1L, CHD5, CHDH, CHERP, CHGA, CHMP1A, CHMP2A, CHMP6, CHP2, CHRD, CHRM4, CHST10, CHST2, CHST4, CHSY1, CHURC1, CIAO1, CIAPIN1, CILK1, CILP2, CIRBP, CITED2, CLCN2, CLCN7, CLDN15, CLDN2, CLDN4, CLEC1B, CLIC1, CLIC3, CLINT1, CLIP1, CLK3, CLK4, CLN3, CLNK, CMC1, CMTM4, CNBP, CNGA2, CNIH3, CNKSR1, CNKSR3, CNNM2, CNNM4, CNOT3, CNOT6, CNP, CNTRL, COA7, COASY, COBL, COL8A1, COL9A3, COLEC11, COLEC12, COLQ, COMMD5, COMMD9, COP1, COPG1, COPRS, COPS7A, COPS7B, COQ5, COQ7, COQ8A, COQ9, CORO2A, COX10, COX19, COX4I1, COX6A1, COX6B2, COXFA4L2, CPEB4, CPM, CPNE3, CPNE8, CPO, CPPED1, CPSF2, CPTP, CRABP1, CRCP, CREBZF, CRIPTO, CRK, CRLS1, CRMP1, CRP, CRYAB, CRYBB3, CRYM, CSDC2, CSDE1, CSE1L, CSNK1D, CSNK1G1, CSNK1G3, CSNK2A2, CSRP2, CTDSP2, CTDSPL2, CTNNA1, CTNNBIP1, CTNND1, CTNS, CTSZ, CUL2, CUL4B, CUL9, CUX2, CXADR, CXCL17, CXCR4, CXCR6, CYB561, CYB561A3, CYB5B, CYB5R5, CYP19A1, CYP2C18, CYP2R1, CYP2U1, CYP4A22, CYP4V2, CYP51A1, CYP8B1, CYTH1, DAAM1, DAGLB, DAP, DAPK3, DAZAP2, DBNDD1, DBNL, DBX2, DCAF12, DCAF17, DCAF4, DCLK1, DCP1A, DCTN3, DCXR, DDIT3, DDIT4L, DDN, DDX24, DDX49, DDX6, DECR2, DEDD2, DEK, DENND11, DENND2B, DERL2, DEXI, DFFA, DFFB, DGAT2, DHDH, DHRS12, DHX40, DIABLO, DIAPH2, DIP2B, DIPK1C, DIRAS2, DKC1, DKK3, DLG3, DLG5, DLX1, DLX6, DMP1, DMTF1, DNAAF11, DNAH9, DNAJB2, DNAJC11, DNAJC13, DNAJC16, DNAJC18, DNAJC22, DNAJC24, DNAJC5G, DNAJC6, DNALI1, DNASE1, DNASE1L2, DNM1, DNM2, DOCK2, DOCK9, DOHH, DOK2, DPAGT1, DPH3, DPP3, DPP9, DPT, DPYSL2, DPYSL5, DR1, DRD1, DRGX, DSCC1, DSG1, DSN1, DTNA, DTX2, DTX3, DUS1L, DUS4L, DUSP1, DUSP10, DUSP18, DUSP22, DUSP26, DUSP3, DUSP9, DYNC2I1, DYNLL1, DYRK1B, E2F4, E2F6, EAF1, EAF2, EAPP, EBAG9, ECE2, ECHDC1, ECHDC3, EDN1, EDN2, EEF1A2, EEF1AKMT1, EEF1E1, EFCAB6, EFHD1, EGLN2, EHD1, EID2, EIF2D, EIF3C, EIF4EBP3, EIF4H, EIF5, EIF5B, ELAPOR2, ELAVL1, ELAVL4, ELF5, ELK1, ELMOD1, ELMOD2, ELOVL4, ELP5, EMC10, EMC2, EMC4, EME1, ENC1, ENDOD1, ENDOV, ENHO, ENO1, ENOPH1, ENPP4, ENSA, ENTR1, EOGT, EPAS1, EPM2A, EPN1, EPPIN, EPS15, EPS15L1, EPS8L1, ERAP2, ERCC6L2, ERG, ERGIC1, ERLIN1, ERLIN2, ERMP1, ERRFI1, ESD, ESRP1, ESRP2, ESRRA, ESS2, ESYT1, ETFDH, ETFRF1, EVI5L, EXOC5, EYA2, EZH1, EZH2, F11R, F13A1, F2, F2R, F9, FAABTP, FABP3, FABP5, FAF2, FAM117B, FAM120B, FAM124B, FAM135B, FAM13A, FAM151B, FAM161B, FAM167A, FAM168B, FAM184B, FAM185A, FAM81A, FANK1, FARP1, FARSA, FASLG, FBH1, FBLN5, FBXL12, FBXL14, FBXL15, FBXL16, FBXL17, FBXL20, FBXL3, FBXL5, FBXO17, FBXO36, FBXO44, FBXO47, FBXO9, FCER1G, FCHSD1, FCSK, FDFT1, FDXR, FEM1A, FEM1C, FGB, FGD3, FGD5, FGD6, FGF2, FGFR1, FGFR4, FHOD1, FIBIN, FITM2, FKBP9, FKRP, FLII, FLRT3, FLT4, FLVCR1, FMNL3, FMO2, FMOD, FN3KRP, FNBP1L, FOS, FOSB, FOSL2, FOXJ1, FOXO4, FOXS1, FRMD4A, FRYL, FSTL1, FSTL3, FTSJ1, FUCA1, FUS, FUT1, FUT8, FUZ, FYN, FZD7, G2E3, GAB3, GABARAPL1, GABBR1, GABRB3, GAK, GAL3ST4, GALNT14, GALNT16, GALNT9, GAPDHS, GART, GATA4, GATAD2A, GATC, GATD1, GBGT1, GCDH, GCGR, GCN1, GCOM1, GCSH, GDA, GDAP1, GDAP1L1, GDE1, GDPD5, GEMIN5, GFER, GFOD2, GFPT2, GFRA3, GGA1, GGTA1, GHRHR, GID8, GIGYF2, GINS1, GINS4, GIPC1, GJA5, GJB1, GJB3, GJC2, GJC3, GK, GLCE, GLS2, GLTP, GLYR1, GMEB2, GMPPB, GNAI2, GNAO1, GNAT1, GNB1, GNG4, GNG5, GNG5B, GNG7, GNPDA1, GNPDA2, GNS, GOLGA1, GOLGA7, GOLGA7B, GOLGB1, GOLPH3L, GOSR2, GPA33, GPALPP1, GPAT4, GPATCH3, GPN2, GPNMB, GPR137C, GPR17, GPR37L1, GPR4, GPR65, GPRC5C, GPRC5D, GPX3, GPX7, GRAMD1C, GRAP, GRIA2, GRIFIN, GRINA, GRK1, GRK6, GRM7, GRPEL1, GRSF1, GRWD1, GSN, GSTA4, GSTM1, GSTM2, GSTM4, GTF2F2, GTF3A, GTF3C1, GTPBP1, GUCY1B1, GUCY2D, GUSB, GYPA, GYPB, GYS1, GZMA, H1-0, H1-4, H2AZ1, H2BC21, HACD3, HACE1, HADHA, HAL, HAND1, HAO2, HAPLN1, HAUS5, HAVCR2, HBE1, HBEGF, HBP1, HBQ1, HCLS1, HDDC3, HDGFL2, HECTD3, HECW1, HERC3, HES2, HEYL, HGS, HHIP, HIBADH, HLCS, HLX, HMBS, HMGCR, HMMR, HNF4G, HNRNPAB, HNRNPD, HNRNPUL1, HOMER2, HOXB9, HOXC4, HPCAL1, HPCAL4, HPRT1, HPS4, HRAS, HSD11B2, HSD17B12, HSDL1, HSP90AA1, HTR4, IAPP, IER2, IFI44L, IFNGR1, IFT20, IFT22, IGF2BP1, IGF2BP3, IGFBP5, IHH, IL10RB, IL12RB1, IL12RB2, IL1B, IL1RAP, IL37, IL4R, ILF3, IMP4, IMPA1, IMPDH1, ING4, INKA2, INO80B, INPP5D, INPP5K, INPPL1, INSIG1, INTS4, INVS, IPO5, IQGAP1, IRAG1, IRAK1, IRF1, ISCA1, ISM1, ITCH, ITGA3, ITGA8, ITGAL, ITIH4, ITPKA, ITPRID2, ITPRIP, IVD, IVL, JAG1, JAGN1, JAK1, JARID2, JMJD4, JPH1, JPT1, JUN, JUP, KANK2, KANK4, KANSL2, KATNIP, KCNA2, KCNAB1, KCNIP2, KCNJ10, KCNJ11, KCNJ2, KCNK17, KCNMB1, KCNRG, KCTD10, KCTD11, KCTD15, KCTD2, KCTD20, KCTD5, KCTD7, KDM3B, KDM5C, KDSR, KERA, KHDC4, KIAA2013, KIF15, KIF17, KIF3C, KIT, KLF10, KLF11, KLHL18, KLHL21, KLHL27, KLHL29, KLHL31, KLHL40, KLK5, KLK6, KMT2A, KMT2E, KMT5A, KNOP1, KRI1, KRT32, KRT4, KRT72, KRT80, KRT86, KRTAP12-2, L1CAM, L2HGDH, L3MBTL3, LAMB2, LAMTOR1, LANCL1, LAPTM5, LARS2, LAS1L, LASP1, LAT, LBH, LCN2, LCORL, LDAF1, LDB3, LEMD2, LEP, LFNG, LGMN, LHFPL4, LHX3, LIG4, LIMD2, LIMS2, LIN52, LITAF, LIX1, LMBR1, LMBRD2, LMCD1, LMO4, LMTK2, LNX2, LONRF1, LOXL2, LPL, LRATD2, LRCH3, LRG1, LRIF1, LRP11, LRRC10, LRRC20, LRRC3, LRRC42, LRRC47, LRRC58, LRRC63, LRRK1, LRRK2, LRRTM2, LSM12, LSM14A, LSM5, LSS, LTA, LY6G5B, LY6G6C, LY6H, LYG2, LYL1, LYN, LYPD1, LYPLA1, LYSMD1, LYVE1, LZTR1, LZTS3, MACROH2A1, MACROH2A2, MADD, MAFG, MAGI3, MAGT1, MAN1A1, MAN2A2, MANBA, MAP1LC3C, MAP2K3, MAP2K4, MAP3K12, MAP3K6, MAP6, MAP6D1, MAPK10, MAPK12, MAPK14, MAPK8IP3, MAPKAPK3, MAPKBP1, MAPRE3, MARCHF3, MARCHF6, MARCHF7, MARCHF8, MARS2, MASP1, MASP2, MAT1A, MAVS, MBLAC1, MBLAC2, MBOAT1, MBP, MC2R, MCAM, MCC, MCRIP1, MDFIC, MED13L, MED18, MED21, MED22, MED26, MED9, MEF2A, MEOX1, MET, METAP1, METTL1, METTL14, METTL27, MFAP1, MFAP3, MGAT5B, MGRN1, MGST2, MICALL1, MICU1, MIEF1, MIER1, MIGA2, MIMS1, MINDY4, MLLT3, MLPH, MMP15, MNS1, MOB3A, MOB3B, MOB3C, MOB4, MOCS2, MON1B, MORF4L2, MORN3, MOSPD2, MPC1, MPDU1, MPHOSPH6, MPP7, MPST, MPZL2, MRAP, MRAS, MRO, MROH6, MRPL15, MRPL27, MRPL4, MRPL51, MRPL53, MRPL54, MRPS12, MRPS18A, MRPS18B, MRPS27, MRPS34, MRRF, MRTFB, MRTO4, MSN, MSR1, MST1R, MT3, MTARC1, MTCH1, MTCP1, MTERF2, MTG2, MTHFR, MTHFSD, MTMR1, MTMR10, MTMR3, MTMR4, MTPAP, MTSS1, MUC15, MUL1, MVB12A, MVD, MVK, MXD1, MXI1, MXRA8, MYADM, MYADML2, MYBPC1, MYL3, MYL6, MYLIP, MYO10, MYO19, MYO1C, MYO1D, MYO1G, MYO5B, MYO7A, MYO9B, MYOG, MYOM1, MYOZ3, N4BP2L1, NAA50, NAA60, NAALADL1, NAB2, NACC1, NADK, NAGA, NAGK, NAIF1, NAIP, NAPB, NAPG, NASP, NBEAL1, NCALD, NCAN, NCAPH, NCBP1, NCDN, NCEH1, NCF2, NCK2, NCKAP1L, NCOA4, NCOA7, NCOR2, NDE1, NDEL1, NDFIP2, NDRG1, NDRG4, NDST1, NDST2, NDUFAF6, NDUFS6, NDUFV3, NEIL2, NEK4, NEK6, NEO1, NET1, NEURL1, NEURL2, NFE2, NFE2L1, NFKB1, NFKBID, NFS1, NGFR, NHERF4, NHLRC2, NIF3L1, NIN, NINJ1, NIPSNAP1, NKAPL, NKD1, NKG7, NKIRAS1, NKPD1, NLGN2, NLRP3, NLRX1, NMB, NMT2, NMUR2, NOB1, NOBOX, NOD2, NOL10, NOL6, NOS3, NOXA1, NPC2, NPEPL1, NPEPPS, NPHP4, NPR1, NR1H4, NRBP2, NRIP3, NRSN1, NSD3, NSDHL, NSFL1C, NSUN4, NT5M, NTNG2, NTPCR, NUBP2, NUCKS1, NUDT2, NUDT7, NUDT9, NUMBL, NUP188, NUP214, NVL, NXPE4, OAS2, OASL, OAT, OCEL1, OCIAD1, OCRL, ODF1, OGA, OGFOD2, OLFML3, OMG, OPA3, OPALIN, OPTC, OR12D2, ORMDL3, OSBP2, OSBPL1A, OTUB2, OVGP1, OVOL1, OXLD1, OXSR1, P2RX4, P2RY2, P3H4, P4HB, PABIR1, PABPN1, PACC1, PACSIN1, PACSIN2, PAM, PAMR1, PAN2, PANK3, PANK4, PANX2, PAOX, PAQR4, PAQR8, PARD6A, PARD6G, PARN, PARP12, PARP16, PARP4, PASK, PAXBP1, PC, PCDH1, PCDHA13, PCDHGC3, PCED1A, PCGF2, PCIF1, PCMTD1, PCNP, PCOLCE2, PCP4L1, PDCD2, PDE1B, PDE2A, PDE3B, PDE6A, PDE6G, PDGFB, PDGFRA, PDHA1, PDIA4, PDIA6, PDK2, PDK3, PDLIM7, PDSS2, PDXK, PDXP, PDYN, PDZD9, PEA15, PEAR1, PEBP4, PEF1, PELI1, PEMT, PENK, PEPD, PEX11A, PEX14, PFKFB2, PFKFB3, PFKL, PFN2, PGAM1, PGAP3, PGAP4, PGLYRP2, PGM5, PGS1, PHAX, PHC2, PHETA2, PHF13, PHF3, PHKG1, PHKG2, PI3, PI4K2A, PIGM, PIGU, PIK3R6, PILRA, PIM1, PIM2, PIMREG, PIN1, PIR, PITPNA, PITPNB, PITPNM1, PKIA, PKMYT1, PLA2G12A, PLA2G15, PLA2G2A, PLA2G2F, PLA2G4D, PLAC8, PLBD2, PLCB3, PLCD1, PLCL2, PLEKHA6, PLEKHD1, PLEKHG5, PLEKHJ1, PLEKHS1, PLIN1, PLLP, PLN, PLOD2, PLPBP, PLSCR3, PLTP, PLXDC2, PLXNB2, PM20D1, PMM2, PMP2, PMPCA, PMVK, PNMA1, PNMA2, PNPO, PNRC2, POFUT2, POFUT3, POGZ, POLDIP2, POLDIP3, POLE3, POLR1A, POLR1D, POLR2C, POLR2D, POLR2H, POLR2J, POLR3A, POLR3E, POLR3GL, POLR3H, POMK, PON2, POU2AF1, PPA1, PPARA, PPARGC1A, PPFIA4, PPIC, PPID, PPIE, PPIL1, PPIL4, PPME1, PPP1R15B, PPP1R16A, PPP1R16B, PPP1R21, PPP1R3C, PPP1R3F, PPP1R8, PPP2R2A, PPP2R2B, PPP2R5B, PPP2R5C, PPP6C, PPP6R3, PPT1, PRAF2, PRDM8, PRELID2, PRELP, PRIM2, PRKAA1, PRKAB1, PRKAG3, PRKAR2B, PRKCG, PRKCSH, PRKDC, PRNP, PRPF38A, PRR15, PRRX2, PRSS35, PSAPL1, PSAT1, PSMA5, PSMB7, PSMD9, PSRC1, PSTPIP1, PTAFR, PTBP1, PTCD2, PTDSS1, PTGDR, PTGER4, PTGIS, PTK7, PTN, PTPA, PTPN5, PTPN6, PTPN7, PTPRA, PTPRK, PTPRN, PTPRR, PTPRS, PTS, PTTG1IP, PUM1, PUM3, PXMP4, PYCR1, PYGM, PYGO2, QPCTL, QSOX1, RAB11B, RAB12, RAB1A, RAB24, RAB29, RAB35, RAB40B, RAB4A, RAB6A, RAB6B, RABEP1, RABGAP1, RABGAP1L, RAC2, RAD18, RAD23B, RAD9A, RAD9B, RAE1, RALB, RALGAPA1, RALGAPB, RALY, RANGRF, RAP2C, RARG, RARRES2, RASA1, RASA3, RASEF, RASL10A, RASSF1, RAVER1, RAX2, RB1, RBFOX3, RBL1, RBM20, RBM4, RBM43, RCAN3, RCC1L, RCC2, RCCD1, RCN3, RCOR3, RDH12, RDH13, RDH16, RECQL4, REEP2, REEP6, RER1, RETSAT, RFC2, RFC5, RFTN1, RFWD3, RFX2, RFX6, RFX7, RFXANK, RGR, RGS14, RGS4, RGS7BP, RHAG, RHBDD2, RHCG, RHEBL1, RHOB, RHOJ, RHOT2, RILPL1, RIMS2, RIN2, RIOX2, RIPK1, RIPOR1, RIT1, RMDN3, RMI2, RNASET2, RND1, RNF10, RNF11, RNF122, RNF135, RNF14, RNF144B, RNF20, RNF207, RNF217, RNF4, RNF43, RNF5, ROR2, RPA1, RPA3, RPAP2, RPE, RPH3A, RPH3AL, RPL22L1, RPP14, RPS6KA1, RPS6KA2, RPS6KA5, RPS9, RRAD, RRAGC, RRAS2, RRP36, RSL1D1, RSPO1, RTN1, RTN2, RUBCNL, RUNDC3B, RUNX1T1, RUSC2, RXRB, S100A14, S1PR1, S1PR2, SAE1, SAG, SAMD10, SAMD4A, SAP130, SAP18, SARM1, SARNP, SARS2, SASH3, SAT1, SATB1, SCAMP4, SCFD2, SCHIP1, SCIMP, SCN1B, SCN2A, SCN4B, SCN8A, SCO1, SCTR, SCYL3, SDF4, SDHA, SDHAF3, SDR16C5, SDR42E1, SDS, SEC11A, SEC24A, SEC61A2, SELENON, SEMA4F, SEMA6D, SENP7, SEPTIN11, SEPTIN3, SEPTIN6, SERF2, SERINC2, SERPINA11, SERPINB6, SERPINH1, SETD6, SETMAR, SEZ6, SF3A1, SFRP1, SFT2D2, SFTPB, SFXN3, SGPL1, SGTA, SH2D2A, SH2D4B, SH3BGRL, SH3GLB2, SHARPIN, SHB, SHC1, SHTN1, SIAH1, SIDT2, SIKE1, SINHCAF, SIRPA, SIRT1, SIRT2, SIX1, SLA2, SLAMF1, SLAMF7, SLC11A2, SLC13A3, SLC13A4, SLC16A1, SLC16A13, SLC16A3, SLC17A7, SLC17A9, SLC18A2, SLC19A1, SLC19A3, SLC1A1, SLC1A3, SLC1A4, SLC25A12, SLC25A19, SLC25A22, SLC25A26, SLC25A29, SLC25A40, SLC25A44, SLC25A48, SLC27A4, SLC27A6, SLC29A1, SLC2A1, SLC2A3, SLC2A6, SLC2A8, SLC30A3, SLC30A4, SLC30A7, SLC31A1, SLC31A2, SLC33A2, SLC35A3, SLC35A4, SLC35B2, SLC35C1, SLC35E1, SLC35E2B, SLC35F5, SLC37A3, SLC38A12, SLC38A2, SLC38A3, SLC38A5, SLC39A1, SLC39A10, SLC39A13, SLC39A14, SLC40A1, SLC44A3, SLC46A1, SLC47A2, SLC48A1, SLC49A4, SLC4A7, SLC52A3, SLC5A1, SLC5A10, SLC68A1, SLC6A1, SLC6A12, SLC6A13, SLC6A2, SLC6A7, SLC6A9, SLC71A2, SLC7A6, SLC7A7, SLC8B1, SLC9A6, SLCO1B3, SLCO2B1, SLMAP, SMAD5, SMAGP, SMAP2, SMARCA1, SMARCA2, SMCP, SMG5, SMG7, SMIM1, SMPD3, SMPD4, SMYD1, SNAP23, SNAP47, SNAPC5, SNRNP200, SNRNP35, SNRNP40, SNRPF, SNTA1, SNX1, SNX11, SNX12, SNX16, SNX18, SNX24, SNX3, SNX4, SOCS5, SON, SORBS2, SORL1, SOX10, SOX5, SP1, SP7, SPAG9, SPAST, SPATA19, SPATA2, SPATA2L, SPATA32, SPATA6L, SPATA7, SPDEF, SPEF1, SPG21, SPIC, SPIN1, SPINT1, SPN, SPOCK2, SPRY1, SPSB1, SPSB2, SPTAN1, SPTBN1, SPTLC2, SPTSSA, SQOR, SQSTM1, SRD5A1, SREBF1, SRP68, SRPRB, SRSF10, SRXN1, SS18L1, SSNA1, SSR1, ST13, ST3GAL5, ST3GAL6, ST6GAL2, ST6GALNAC2, ST7, ST8SIA6, STAC, STAC3, STAR, STARD13, STARD9, STAT1, STAT3, STING1, STK17B, STK38, STK4, STMN1, STMN2, STMN3, STMN4, STMP1, STOM, STON1, STRA6, STRAP, STRIP1, STX18, STX1A, STX6, SULT1C4, SULT4A1, SUMF1, SUPT4H1, SUSD2, SUSD4, SUV39H1, SV2A, SV2B, SVOP, SWAP70, SYCP3, SYDE2, SYNC, SYNDIG1, SYNDIG1L, SYNE1, SYNGR1, SYNGR2, SYT11, SYT13, SYT5, SYTL2, TADA2A, TAF1C, TAF4, TAF8, TAF9B, TAL1, TALDO1, TAMALIN, TAPBP, TARS2, TATDN3, TBC1D1, TBC1D10C, TBC1D22B, TBC1D4, TBL2, TBX21, TCEA2, TCEANC2, TCF19, TCF3, TCF7, TCHP, TCOF1, TCP11L2, TCTA, TCTN1, TDG, TEAD2, TECTB, TEKTL1, TENT4A, TENT5D, TEX261, TFDP2, TFE3, TFF3, TGM2, TH, THAP3, THBD, THEM6, THG1L, THNSL2, THRA, THRSP, THTPA, THY1, TIAM1, TIMCC, TIMM10B, TIMM8A, TIPE1, TIPIN, TKFC, TLCD5, TLE3, TLK2, TLR2, TM6SF2, TM7SF2, TM9SF3, TM9SF4, TMBIM4, TMBIM6, TMC6, TMC7, TMCC3, TMCO6, TMED3, TMED4, TMEM101, TMEM106A, TMEM106C, TMEM107, TMEM109, TMEM115, TMEM120A, TMEM120B, TMEM130, TMEM134, TMEM138, TMEM139, TMEM143, TMEM144, TMEM145, TMEM14A, TMEM158, TMEM161A, TMEM176A, TMEM176B, TMEM182, TMEM184A, TMEM185A, TMEM213, TMEM215, TMEM216, TMEM222, TMEM229B, TMEM230, TMEM25, TMEM250, TMEM35B, TMEM37, TMEM43, TMEM44, TMEM45B, TMEM52, TMEM63A, TMEM70, TMEM81, TMEM86B, TMEM92, TMEM97, TMUB2, TMX2, TMX3, TMX4, TNFRSF1B, TNFRSF21, TNK2, TNS4, TOB2, TOLLIP, TOM1, TOM1L2, TOMM20, TOMM34, TOP3A, TOR3A, TOX4, TP53, TP53RK, TPD52L2, TPI1, TPK1, TPM2, TPSAB1, TRAF1, TRAPPC11, TRAPPC2L, TREM1, TREML2, TRIM11, TRIM2, TRIM21, TRIM28, TRIM29, TRIM31, TRIT1, TRMT10A, TRMT112, TRMU, TRUB2, TSN, TSPAN33, TSPAN5, TSR2, TSTD1, TTC1, TTC13, TTC19, TTC22, TTC33, TTC4, TTLL11, TTLL12, TTLL5, TTPAL, TTYH2, TUBAL3, TUFT1, TULP3, TWSG1, TXNDC15, TXNIP, TXNL4B, TYK2, TYR, U2AF1L4, UBA2, UBA5, UBA6, UBAC2, UBASH3B, UBE2A, UBE2G2, UBE2L3, UBE2L6, UBE2N, UBE2O, UBE2Q2, UBE2Z, UBE3D, UBL3, UBL4B, UBR7, UBTD1, UCK1, UCP1, UFD1, UHRF1, ULK3, UNC119, UNC5C, UNK, UPK1B, UQCRC2, URB2, USH1C, USH2A, USP11, USP12, USP14, USP18, USP19, USP22, USP27X, USP4, USP46, USP47, USP5, USP53, UTP15, UTP23, VAMP1, VAMP3, VAMP5, VAMP8, VAPB, VARS1, VAT1, VAT1L, VAV3, VCL, VDAC2, VILL, VIP, VLDLR, VMA12, VMA21, VMA22, VMAC, VOPP1, VPS11, VPS18, VPS26C, VPS35, VPS36, VPS41, VPS4B, VPS52, VPS53, VPS54, VSIG10, VSTM2L, VSTM4, VTI1A, VWA8, WASF1, WASF2, WASF3, WBP2NL, WDR1, WDR20, WDR26, WDR45B, WDR55, WDR81, WEE1, WFIKKN2, WHAMM, WHR1, WIPF1, WIPF2, WLS, WRN, WSB2, WWC1, WWP2, XBP1, XKR8, XPO7, XRCC2, XRCC3, XYLB, YARS2, YBEY, YEATS2, YEATS4, YES1, YIPF3, YIPF5, YLPM1, YPEL3, YRDC, YTHDF3, YWHAH, ZACN, ZAR1, ZBP1, ZBTB1, ZC3H10, ZC3HAV1, ZC4H2, ZCCHC17, ZCCHC3, ZCCHC7, ZCCHC9, ZDHHC14, ZDHHC16, ZDHHC3, ZFAND1, ZFAND2A, ZFAND4, ZFAND5, ZFP2, ZFP36, ZFX, ZGPAT, ZMYM4, ZMYM5, ZMYM6, ZMYND11, ZNF148, ZNF174, ZNF180, ZNF19, ZNF200, ZNF236, ZNF266, ZNF274, ZNF341, ZNF346, ZNF35, ZNF383, ZNF391, ZNF408, ZNF420, ZNF500, ZNF502, ZNF710, ZNF75A, ZNF777, ZNF784, ZNF830, ZNRF1, ZPR1, ZSCAN12, ZZZ3
